Gene lists read by software from the paper's tables and supplementary files (Rummagene). Names were converted to human gene symbols, whatever the organism studied; row order is not kept.

Genes (29): ARAF BRAF EGFR ERBB2 ERBB3 ERBB4 FGFR1 FGFR2 FGFR3 FGFR4 HRAS KIT KRAS MAP2K1 MAP2K2 MAPK1 MAPK3 MET NF1 NRAS NTRK1 NTRK2 NTRK3 PDGFRA PDGFRB PTPN11 RAF1 RASA1 SOS1
Column: 41467_2022_28253_MOESM4_ESM.xlsx-RAS_MAPK_core_genes-ALK
Caption: or copy number alterations (Fig. 1a, Supplementary Fig. S1a, and Supplementary Data 1 and **2**)  Supplementary Data 2

Genes (140): AQR BCAS2 BUD13 BUD31 C9orf78 CACTIN CASC3 CCAR1 CCDC12 CD2BP2 CDC40 CDC5L CDK10 CHERP CRNKL1 CTNNBL1 CWC15 CWC22 CWC25 CWC27 DDX23 DDX39B DDX41 DDX46 DHX15 DHX16 DHX35 DHX8 EFTUD2 EIF4A3 ESS2 FAM32A FAM50A FRA10AC1 GPATCH1 GPKOW HNRNPA1 HNRNPAB HNRNPC HSPA8 IK ISY1 LENG1 LSM1 LSM10 LSM11 LSM12 LSM14A LSM14B LSM2 LSM3 LSM4 LSM5 LSM6 LSM7 LSM8 MAGOH MAGOHB MFAP1 NAA38 NOSIP PHF5A PLRG1 PPIE PPIG PPIH PPIL1 PPIL2 PPIL3 PPWD1 PQBP1 PRCC PRPF18 PRPF19 PRPF3 PRPF31 PRPF38A PRPF4 PRPF40A PRPF6 PRPF8 PUF60 RBM10 RBM17 RBM22 RBM25 RBM5 RBM8A RNF113A SAP18 SART1 SDE2 SF1 SF3A1 SF3A2 SF3A3 SF3B1 SF3B2 SF3B3 SF3B4 SF3B5 SF3B6 SLU7 SMNDC1 SMU1 SNIP1 SNRNP200 SNRNP40 SNRNP70 SNRPA SNRPA1 SNRPB SNRPB2 SNRPC SNRPD1 SNRPD2 SNRPD3 SNRPE SNRPF SNRPG SNRPN SNU13 SNW1 SRRM2 STEEP1 SUGP1 SYF2 TFIP11 THRAP3 TXNL4A U2AF1 U2AF2 U2SURP USP39 WBP11 WBP4 WDR83 XAB2 ZMAT2 ZNF830
Column: 41467_2022_28253_MOESM4_ESM.xlsx-HUGO_spliceosome-All
Caption: or copy number alterations (Fig. 1a, Supplementary Fig. S1a, and Supplementary Data 1 and **2**)  Supplementary Data 2

Genes (15): DDX39B SF1 SNRNP70 SNRPA SNRPB SNRPC SNRPD1 SNRPD2 SNRPD3 SNRPE SNRPF SNRPG SNRPN U2AF1 U2AF2
Column: 41467_2022_28253_MOESM4_ESM.xlsx-HUGO_spliceosome-E
Caption: or copy number alterations (Fig. 1a, Supplementary Fig. S1a, and Supplementary Data 1 and **2**)  Supplementary Data 2

Genes (42): CCAR1 CHERP DDX46 DHX15 HNRNPA1 HNRNPAB PHF5A PRPF40A PUF60 RBM10 RBM17 RBM25 RBM5 SF1 SF3A1 SF3A2 SF3A3 SF3B1 SF3B2 SF3B3 SF3B4 SF3B5 SF3B6 SMNDC1 SNRNP70 SNRPA SNRPA1 SNRPB SNRPB2 SNRPC SNRPD1 SNRPD2 SNRPD3 SNRPE SNRPF SNRPG SNRPN SUGP1 THRAP3 U2AF1 U2AF2 U2SURP
Column: 41467_2022_28253_MOESM4_ESM.xlsx-HUGO_spliceosome-A
Caption: or copy number alterations (Fig. 1a, Supplementary Fig. S1a, and Supplementary Data 1 and **2**)  Supplementary Data 2

Genes (77): AQR BCAS2 BUD31 CD2BP2 CDC5L CRNKL1 CTNNBL1 CWC15 DDX23 DHX15 EFTUD2 IK ISY1 LSM1 LSM10 LSM11 LSM12 LSM14A LSM14B LSM2 LSM3 LSM4 LSM5 LSM6 LSM7 LSM8 MFAP1 NAA38 PHF5A PLRG1 PPIE PPIH PPIL1 PQBP1 PRPF19 PRPF3 PRPF31 PRPF38A PRPF4 PRPF6 PRPF8 RBM22 SART1 SF3A1 SF3A2 SF3A3 SF3B1 SF3B2 SF3B3 SF3B4 SF3B5 SF3B6 SMU1 SNRNP200 SNRNP40 SNRNP70 SNRPA SNRPA1 SNRPB SNRPB2 SNRPC SNRPD1 SNRPD2 SNRPD3 SNRPE SNRPF SNRPG SNRPN SNU13 SNW1 TFIP11 TXNL4A USP39 WBP11 WBP4 XAB2 ZMAT2
Column: 41467_2022_28253_MOESM4_ESM.xlsx-HUGO_spliceosome-B
Caption: or copy number alterations (Fig. 1a, Supplementary Fig. S1a, and Supplementary Data 1 and **2**)  Supplementary Data 2

Genes (53): AQR BCAS2 BUD31 CCDC12 CDC40 CDC5L CRNKL1 CTNNBL1 CWC15 CWC22 CWC25 CWC27 DHX16 EFTUD2 EIF4A3 GPATCH1 GPKOW ISY1 PHF5A PLRG1 PPIE PPIL1 PPIL2 PRCC PRPF19 PRPF8 RBM22 RNF113A SAP18 SF3A1 SF3A2 SF3A3 SF3B1 SF3B2 SF3B3 SF3B4 SF3B5 SF3B6 SNRNP200 SNRNP40 SNRPA1 SNRPB SNRPB2 SNRPD1 SNRPD2 SNRPD3 SNRPE SNRPF SNRPG SNRPN SNW1 XAB2 ZNF830
Column: 41467_2022_28253_MOESM4_ESM.xlsx-HUGO_spliceosome-Bact
Caption: or copy number alterations (Fig. 1a, Supplementary Fig. S1a, and Supplementary Data 1 and **2**)  Supplementary Data 2

Genes (76): AQR BCAS2 BUD31 CACTIN CASC3 CCDC12 CDC40 CDC5L CDK10 CRNKL1 CTNNBL1 CWC15 CWC22 CWC27 DDX41 DHX16 DHX35 DHX8 EFTUD2 EIF4A3 FAM32A FAM50A FRA10AC1 GPATCH1 GPKOW HNRNPC HSPA8 ISY1 LENG1 MAGOH MAGOHB NOSIP PHF5A PLRG1 PPIE PPIG PPIL1 PPIL3 PPWD1 PRPF18 PRPF19 PRPF8 RBM22 RBM8A RNF113A SAP18 SDE2 SF3A1 SF3A2 SF3A3 SF3B1 SF3B2 SF3B3 SF3B4 SF3B5 SF3B6 SLU7 SNRNP200 SNRNP40 SNRPA1 SNRPB SNRPB2 SNRPD1 SNRPD2 SNRPD3 SNRPE SNRPF SNRPG SNRPN SNW1 SRRM2 STEEP1 SYF2 WDR83 XAB2 ZNF830
Column: 41467_2022_28253_MOESM4_ESM.xlsx-HUGO_spliceosome-C
Caption: or copy number alterations (Fig. 1a, Supplementary Fig. S1a, and Supplementary Data 1 and **2**)  Supplementary Data 2

Genes (73): AQR BCAS2 BUD13 BUD31 C9orf78 CACTIN CCDC12 CDC40 CDC5L CDK10 CRNKL1 CTNNBL1 CWC15 CWC22 CWC27 DDX41 DHX16 DHX8 EFTUD2 EIF4A3 ESS2 FAM32A FAM50A GPKOW HNRNPC HSPA8 ISY1 LENG1 MAGOH NOSIP PHF5A PLRG1 PPIE PPIG PPIL1 PPIL3 PPWD1 PRPF19 PRPF8 RBM22 RBM8A RNF113A SDE2 SF3A1 SF3A2 SF3A3 SF3B1 SF3B2 SF3B3 SF3B4 SF3B5 SF3B6 SLU7 SNIP1 SNRNP200 SNRNP40 SNRPA1 SNRPB SNRPB2 SNRPD1 SNRPD2 SNRPD3 SNRPE SNRPF SNRPG SNRPN SNW1 SRRM2 STEEP1 SYF2 WDR83 XAB2 ZNF830
Column: 41467_2022_28253_MOESM4_ESM.xlsx-HUGO_spliceosome-P
Caption: or copy number alterations (Fig. 1a, Supplementary Fig. S1a, and Supplementary Data 1 and **2**)  Supplementary Data 2

Genes (136): AQR BCAS2 BUD13 BUD31 C9orf78 CACTIN CASC3 CCAR1 CCDC12 CD2BP2 CDC40 CDC5L CDK10 CHERP CRNKL1 CTNNBL1 CWC15 CWC22 CWC25 CWC27 DDX23 DDX39B DDX41 DDX46 DHX15 DHX16 DHX35 DHX8 EFTUD2 EIF4A3 ESS2 FAM32A FRA10AC1 GPATCH1 HNRNPA1 HNRNPAB HNRNPC HSPA8 IK ISY1 LENG1 LSM1 LSM10 LSM11 LSM12 LSM14A LSM14B LSM2 LSM3 LSM4 LSM5 LSM6 LSM7 LSM8 MAGOH MAGOHB MFAP1 NAA38 NOSIP PHF5A PLRG1 PPIE PPIG PPIH PPIL1 PPIL2 PPIL3 PPWD1 PQBP1 PRCC PRPF18 PRPF19 PRPF3 PRPF31 PRPF38A PRPF4 PRPF40A PRPF6 PRPF8 PUF60 RBM10 RBM17 RBM22 RBM25 RBM5 RBM8A SAP18 SART1 SDE2 SF1 SF3A1 SF3A2 SF3A3 SF3B1 SF3B2 SF3B3 SF3B4 SF3B5 SF3B6 SLU7 SMNDC1 SMU1 SNIP1 SNRNP200 SNRNP40 SNRNP70 SNRPA SNRPA1 SNRPB SNRPB2 SNRPC SNRPD1 SNRPD2 SNRPD3 SNRPE SNRPF SNRPG SNRPN SNU13 SNW1 SRRM2 SUGP1 SYF2 TFIP11 THRAP3 TXNL4A U2AF1 U2AF2 U2SURP USP39 WBP11 WBP4 WDR83 XAB2 ZMAT2 ZNF830
Column: 41467_2022_28253_MOESM4_ESM.xlsx-HGG_spliceosome_mutations-Gene
Caption: or copy number alterations (Fig. 1a, Supplementary Fig. S1a, and Supplementary Data 1 and **2**)  Supplementary Data 2

Genes (59): ACO1 CELF4 CELF5 CELF6 CNOT4 CPEB2 CPEB4 EIF2S1 ELAVL1 ELAVL2 ENOX1 FUS FXR2 G3BP2 HNRNPC HNRNPCL1 HNRNPH2 HNRNPL HNRNPR IGF2BP2 IGF2BP3 KHDRBS1 KHDRBS2 LIN28A MEX3C PABPC1 PABPC3 PABPC4 PABPC5 PABPN1 PCBP1 PCBP2 PPRC1 PTBP1 RALY RBFOX1 RBFOX2 RBM24 RBM28 RBM38 RBM4 RBM41 RBM5 RBM8A RBMS1 RBMS3 RBMX SAMD4A SART3 SFPQ SRSF1 SRSF10 SRSF2 SRSF4 SRSF9 TARDBP TIA1 U2AF2 YTHDC1
Column: 41467_2022_28253_MOESM8_ESM.xlsx-6a-Unnamed_0

Genes (15): CELF1 CELF2 CELF3 CELF4 CELF5 CELF6 ELAVL1 ELAVL2 ELAVL3 ELAVL4 MBNL1 MBNL2 MBNL3 TIA1 TIAL1
Column: 41467_2022_28253_MOESM8_ESM.xlsx-6e-Gene

Genes (12): CELF1 CELF2 CELF3 CELF4 CELF5 CELF6 ELAVL1 ELAVL2 ELAVL3 ELAVL4 TIA1 TIAL1
Column: 41467_2022_28253_MOESM6_ESM.xlsx-S9c-e-Unnamed_0
Caption: extend to 1.5× IQR and outliers outside this are plotted separately. See Supplementary Data **4**  Supplementary Data 4

Genes (594): ABI1 ABI2 ABLIM1 ACBD5 ACOT9 ACTR2 ACTR3B ADAM22 ADD3 ADGRL2 ADGRL3 AFDN AFF3 AFTPH AGAP1 AGRN AKAP11 AKAP9 ALCAM ALKBH3 ALMS1 AMPH ANGEL2 ANK2 ANK3 ANKRD12 ANKRD17 ANKRD36 ANKRD36B ANKRD36C ANKS1A ANXA7 AP1AR AP1G1 AP2B1 AP2M1 APBA2 APBB1 APBB2 APLP2 APP ARAP2 ARFGAP1 ARFIP1 ARHGAP21 ARHGAP32 ARHGEF11 ARHGEF12 ARHGEF7 ARID4A ARMCX4 ASAP1 ASAP2 ASPH ATF2 ATM ATP13A3 ATP1B3 ATP2B1 ATP2B4 ATP2C1 ATPAF2 ATXN1 ATXN7 BAG6 BAZ2B BCLAF1 BCOR BDP1 BEND6 BIN1 BLOC1S6 BLTP1 BRD10 BRD8 BTBD10 C2CD5 C6orf89 CACNA2D1 CADM1 CALCOCO2 CALD1 CAMK2D CAMK2G CAMSAP2 CAMTA1 CAPN7 CAPRIN2 CARM1 CASK CAST CC2D2A CCDC112 CCDC136 CCDC14 CCDC18 CCDC34 CCP110 CCPG1 CCSER2 CD46 CD47 CDC42BPA CECR2 CEP164 CEP78 CEP83 CEP89 CERS5 CERS6 CERT1 CFAP298-TCP10L CFAP44 CHCHD5 CHL1 CHPT1 CHTF8 CHURC1 CHURC1-FNTB CIBAR1 CKLF CLASP2 CLEC2D CLIP1 CLIP2 CLSTN1 CLTA CLTB CNKSR2 CNNM2 CRBN CREB1 CRELD1 CRTC2 CTNNA1 CTNND1 CTTN CYLD CYRIB DBN1 DCLK2 DCTN1 DCTN2 DCUN1D4 DDX55 DENND4C DENND5A DGKH DGUOK DIP2B DLD DLG1 DLG3 DLG4 DLGAP4 DMD DMXL1 DNAAF11 DNAI4 DNM1L DNM3 DOCK4 DOCK9 DONSON DPF2 DPH7 DRC8 DROSHA DST DTNA DYM DYNC1I2 DYNC2H1 DZIP1 EDIL3 EEF1AKMT2 EFCAB14 EHBP1 EHMT2 EIF4A2 EML4 EPB41 EPB41L1 EPB41L2 EPB41L3 EPN1 EPRS1 ERBIN ERC1 ERGIC3 ESYT2 EVI5 EVI5L EVL EWSR1 EXOC7 EXOSC3 FAM135A FAM168A FAM53C FBXL20 FBXO25 FBXO38 FBXW7 FER FERMT2 FEZ2 FGFR1 FGFR1OP2 FHL1 FIP1L1 FLOT2 FMNL2 FNBP1 FNBP1L FNIP2 FRYL FUBP3 FUCA2 FYRD1 G2E3 G3BP2 GABBR1 GALK2 GAPVD1 GATAD2A GIT1 GIT2 GLCCI1 GNAS GOLGA2 GOLGA4 GOLGB1 GOPC GPATCH8 GRB10 GRIA3 GRK4 GUK1 GUSB HM13 HMBOX1 HMGN1 HMGXB4 HNRNPH1 HNRNPM HOOK2 HOOK3 HPS3 HS1BP3 IFT38 IKBKB IL1RAP IL6ST ILRUN INO80E INPP4A IPO9 ITGA3 ITSN2 JAKMIP2 JMJD1C KANSL1 KANSL3 KAT6B KAT7 KCNMA1 KCTD17 KDM1A KDM4B KIAA0232 KIAA0319L KIDINS220 KIF13A KIF1B KIF21A KIF2A KIF3A KLHL24 KMT5B KRIT1 KTN1 LIMCH1 LMO7 LPIN1 LRCH2 LRCH3 LRRC75B LRRFIP1 LRRFIP2 LYST MACF1 MADD MAGI1 MAGI2 MAN2B1 MAP2 MAP3K3 MAP4 MAP4K4 MAPK8IP3 MARK1 MARK3 MATCAP1 MBD1 MBNL1 MBNL2 MEAF6 MEF2D METTL26 MFF MFSD6 MICU3 MIPEP MKNK1 MLLT1 MLXIP MON2 MORF4L2 MPHOSPH9 MTDH MTMR1 MTMR2 MTRR MTSS2 MXRA7 MYCBP2 MYH10 MYL6 MYO5A MYO6 MYO9A N4BP2L2 NASP NAV1 NAV2 NCAM1 NCKAP1 NCOR2 NEK1 NENF NF1 NFASC NIN NOL10 NPAS3 NPTN NRBP1 NRCAM NSMF NSRP1 NTM NUMA1 NUP98 OPA1 OPTN OSBPL6 OSBPL8 OSBPL9 OTUD3 OTUD6B OXR1 PACRGL PACSIN2 PAM PAN3 PATZ1 PBRM1 PBX1 PCBP2 PCNX1 PDE4D PDP1 PEAK1 PEX5 PHF14 PHF21A PHF3 PI4KB PICALM PIKFYVE PITPNB PKD2 PKN2 PKP4 PLCB1 PLCB2 PLD3 PLEKHA1 PLEKHA5 PLEKHM1 PLEKHM2 PLXNB3 PPFIA1 PPFIBP1 PPIP5K2 PPP1R12A PPP1R12B PPP2R2B PPP2R3C PPP2R5C PPP3CA PPP6R3 PRDM2 PRIMPOL PRKD1 PRKRIP1 PRMT2 PROSER1 PRPF18 PRPF40A PRPF40B PRRC2C PTBP2 PTBP3 PTK2 PTK2B PTPRA PTPRD PTPRF PTPRM PTPRS PUM2 PUS10 PXDN R3HDM1 R3HDM2 RABEPK RABGAP1L RALGAPA1 RAPGEF2 RAPGEF4 RAPH1 RBBP6 RBBP8 RBFOX2 RBM26 RBM4 RBM5 RBM6 RCOR3 REPS1 RERE RIF1 RILPL2 RIT1 RNASE1 RNF114 RNF146 RNF38 RNPS1 ROBO1 RPGR RPN2 RRAGB RUBCN RUFY3 SCHIP1 SCLT1 SCMH1 SDAD1 SEC24B SEC31A SENP6 SERPING1 SETD4 SETD5 SGCE SGIP1 SH3GLB1 SH3GLB2 SH3KBP1 SHTN1 SIK3 SIPA1L2 SLAIN1 SLC12A6 SLC15A4 SLC25A13 SLC25A25 SLC43A2 SLC4A7 SLC66A2 SLC8A1 SLC9A7 SLMAP SMAP1 SMARCA1 SMARCC2 SMARCE1 SMG7 SNAP23 SNRPC SOBP SORBS1 SORBS2 SPAG9 SPARCL1 SPAST SPATA13 SPATA7 SPATS2 SPIN1 SPIRE1 SPTAN1 SRC SRPK2 SRRM1 SS18 SSBP3 SSR1 STK38 STX16 STX3 SUCO SUN1 SYNGAP1 TAF1 TANC2 TAPBP TASOR2 TBC1D5 TBC1D9B TDRD7 TERF1 TFDP2 TIAM1 TLK2 TM2D3 TMEM63B TNIK TNPO1 TNRC6A TPD52 TPD52L2 TPM1 TRA2A TRA2B TRAPPC9 TRIM9 TRIP12 TRIP4 TTC31 TUT4 TWF1 U2SURP UBAP2 UBE3A UBP1 UBR4 USP15 USP16 USP28 USP33 USP40 USP54 VAV2 VDAC3 VEGFA VPS13C VPS13D VTI1A WDFY3 WDR17 WNK1 WWP1 XIAP XPA YAF2 YME1L1 YTHDC1 YTHDC2 ZCCHC2 ZDHHC16 ZDHHC20 ZEB1 ZFP62 ZFYVE27 ZMIZ1 ZMIZ2 ZMYM4 ZMYM6 ZMYND8 ZNF136 ZNF138 ZNF207 ZNF263 ZNF518B ZNF532 ZNF608 ZNF678 ZNF808 ZNF827 ZNF841
Column: 41467_2022_28253_MOESM5_ESM.xlsx-SE_rMATS-GeneID
Caption: Supplementary Data 3

Genes (600): ABI1 ABI2 ABLIM1 ACBD5 ACOT9 ACTR2 ACTR3B ADAM22 ADD3 ADGRL2 ADGRL3 AFDN AFF3 AFTPH AGAP1 AGRN AKAP11 AKAP9 ALCAM ALKBH3 ALMS1 AMPH ANGEL2 ANK2 ANK3 ANKRD12 ANKRD17 ANKRD36 ANKRD36B ANKRD36C ANKS1A ANXA7 AP1AR AP1G1 AP2B1 AP2M1 APBA2 APBB1 APBB2 APLP2 APP ARAP2 ARFGAP1 ARFIP1 ARHGAP21 ARHGAP32 ARHGEF11 ARHGEF12 ARHGEF7 ARID4A ARMCX4 ASAP1 ASAP2 ASPH ATF2 ATM ATP13A3 ATP1B3 ATP2B1 ATP2B4 ATP2C1 ATPAF2 ATXN1 ATXN7 BAG6 BAZ2B BCLAF1 BCOR BDP1 BEND6 BIN1 BLOC1S6 BLTP1 BRD10 BRD8 BTBD10 C2CD5 C6orf89 CACNA2D1 CADM1 CALCOCO2 CALD1 CAMK2D CAMK2G CAMSAP2 CAMTA1 CAPN7 CAPRIN2 CARM1 CASK CAST CC2D2A CCDC112 CCDC136 CCDC14 CCDC18 CCDC34 CCP110 CCPG1 CCSER2 CD46 CD47 CDC42BPA CECR2 CEP164 CEP78 CEP83 CEP89 CERS5 CERS6 CERT1 CFAP44 CHCHD5 CHL1 CHPT1 CHTF8 CHURC1 CHURC1-FNTB CIBAR1 CKLF CLASP2 CLEC2D CLIP1 CLIP2 CLSTN1 CLTA CLTB CNKSR2 CNNM2 CRBN CREB1 CRELD1 CRTC2 CTNNA1 CTNND1 CTTN CYLD CYRIB DBN1 DCLK2 DCTN1 DCTN2 DCUN1D4 DDX55 DENND4C DENND5A DGKH DGUOK DIP2B DLD DLG1 DLG3 DLG4 DLGAP4 DMD DMXL1 DNAAF11 DNAI4 DNM1L DNM3 DOCK4 DOCK9 DONSON DPF2 DPH7 DRC8 DROSHA DST DTNA DYM DYNC1I2 DYNC2H1 DZIP1 EDIL3 EEF1AKMT2 EFCAB14 EHBP1 EHMT2 EIF4A2 EML4 EPB41 EPB41L1 EPB41L2 EPB41L3 EPN1 EPRS1 ERBIN ERC1 ERGIC3 ESYT2 EVI5 EVI5L EVL EWSR1 EXOC7 EXOSC3 FAM135A FAM168A FAM53C FBXL20 FBXO25 FBXO38 FBXW7 FER FERMT2 FEZ2 FGFR1 FGFR1OP2 FHL1 FIP1L1 FLOT2 FMNL2 FNBP1 FNBP1L FNIP2 FRYL FUBP3 FUCA2 FYRD1 G2E3 G3BP2 GABBR1 GALK2 GAPVD1 GATAD2A GIT1 GIT2 GLCCI1 GNAS GOLGA2 GOLGA4 GOLGB1 GOPC GPATCH8 GRB10 GRIA3 GRK4 GTF2I GUK1 GUSB HM13 HMBOX1 HMGN1 HMGXB4 HNRNPH1 HNRNPM HOOK2 HOOK3 HPS3 HS1BP3 IFT38 IKBKB IL1RAP IL6ST ILRUN INO80E INPP4A IPO9 ITGA3 ITSN2 JAKMIP2 JMJD1C KANSL1 KANSL3 KAT6B KAT7 KCNMA1 KCTD17 KDM1A KDM4B KIAA0232 KIAA0319L KIDINS220 KIF13A KIF1B KIF21A KIF2A KIF3A KLHL24 KMT5B KRIT1 KTN1 LIMCH1 LMO7 LPIN1 LRCH2 LRCH3 LRRC75B LRRFIP1 LRRFIP2 LYST MACF1 MADD MAGI1 MAGI2 MAN2B1 MAP2 MAP3K3 MAP4 MAP4K4 MAPK8IP3 MARK1 MARK3 MATCAP1 MBD1 MBNL1 MBNL2 MEAF6 MEF2D METTL26 MFF MFSD6 MICU3 MIPEP MKNK1 MLLT1 MLLT6 MLXIP MON2 MORF4L2 MPHOSPH9 MTDH MTMR1 MTMR2 MTRR MTSS2 MXRA7 MYCBP2 MYH10 MYL6 MYO5A MYO6 MYO9A N4BP2L2 NASP NAV1 NAV2 NBPF9 NCAM1 NCKAP1 NCOR2 NEK1 NENF NF1 NFASC NIN NOL10 NPAS3 NPTN NRBP1 NRCAM NSMF NSRP1 NTM NUMA1 NUP98 OPA1 OPTN OSBPL6 OSBPL8 OSBPL9 OTUD3 OTUD6B OXR1 PACRGL PACSIN2 PALM2AKAP2 PAM PAN3 PATZ1 PBRM1 PBX1 PCBP2 PCNX1 PDE4D PDP1 PEAK1 PEX5 PHF14 PHF21A PHF3 PI4KB PICALM PIKFYVE PITPNB PKD2 PKN2 PKP4 PLCB1 PLCB2 PLD3 PLEKHA1 PLEKHA5 PLEKHM1 PLEKHM2 PLXNB3 PPFIA1 PPFIBP1 PPIP5K2 PPP1R12A PPP1R12B PPP2R2B PPP2R3C PPP2R5C PPP3CA PPP6R3 PRDM2 PRIMPOL PRKD1 PRKRIP1 PRMT2 PROSER1 PRPF18 PRPF40A PRPF40B PRRC2B PRRC2C PTBP2 PTBP3 PTK2 PTK2B PTPRA PTPRD PTPRF PTPRM PTPRS PUM2 PUS10 PXDN R3HDM1 R3HDM2 RABEPK RABGAP1L RALGAPA1 RAPGEF2 RAPGEF4 RAPH1 RBBP6 RBBP8 RBFOX2 RBM26 RBM4 RBM5 RBM6 RCOR3 REPS1 RERE RIF1 RILPL2 RIT1 RNASE1 RNF114 RNF146 RNF38 RNPS1 ROBO1 RPGR RPN2 RRAGB RUBCN RUFY3 SCHIP1 SCLT1 SCMH1 SDAD1 SEC24B SEC31A SENP6 SERPING1 SETD4 SETD5 SGCE SGIP1 SH3GLB1 SH3GLB2 SH3KBP1 SHTN1 SIK3 SIPA1L2 SLAIN1 SLC12A6 SLC15A4 SLC25A13 SLC25A25 SLC43A2 SLC4A7 SLC66A2 SLC8A1 SLC9A7 SLMAP SMAP1 SMARCA1 SMARCC2 SMARCE1 SMG7 SNAP23 SNRPC SOBP SOCS7 SORBS1 SORBS2 SPAG9 SPARCL1 SPAST SPATA13 SPATA7 SPATS2 SPIN1 SPIRE1 SPTAN1 SRC SRPK2 SRRM1 SS18 SSBP3 SSR1 STK38 STX16 STX3 SUCO SUN1 SYNGAP1 SYNRG TAF1 TANC2 TAPBP TASOR2 TBC1D5 TBC1D9B TDRD7 TERF1 TFDP2 TIAM1 TLK2 TM2D3 TMEM63B TNIK TNPO1 TNRC6A TPD52 TPD52L2 TPM1 TRA2A TRA2B TRAPPC9 TRIM9 TRIP12 TRIP4 TTC31 TUT4 TWF1 U2SURP UBAP2 UBE3A UBP1 UBR4 USP15 USP16 USP28 USP33 USP40 USP54 VAV2 VDAC3 VEGFA VPS13C VPS13D VTI1A WDFY3 WDR17 WNK1 WWP1 XIAP XPA YAF2 YME1L1 YTHDC1 YTHDC2 ZCCHC2 ZDHHC16 ZDHHC20 ZEB1 ZFP62 ZFYVE27 ZMIZ1 ZMIZ2 ZMYM4 ZMYM6 ZMYND8 ZNF136 ZNF138 ZNF207 ZNF263 ZNF518B ZNF532 ZNF608 ZNF678 ZNF808 ZNF827 ZNF841
Column: 41467_2022_28253_MOESM5_ESM.xlsx-SE_rMATS-geneSymbol
Caption: Supplementary Data 3

Genes (488): ABI1 ABI2 ABLIM1 ACAP2 ACBD5 ACD ACTN1 ACTN4 ADAM22 ADGRB3 ADGRL2 ADGRL3 AFDN AFF3 AFG2A AGAP1 AGGF1 AHDC1 AK9 AKAP11 AKAP9 AKT3 ALMS1 AMPH ANK2 ANKRD12 ANKRD36 ANKRD36C ANKS1A AP1AR AP3D1 AP3S1 APBA2 APBB1 APBB2 APLP2 APP ARFIP1 ARHGAP10 ARHGAP17 ARHGAP21 ARHGEF11 ARHGEF12 ARHGEF2 ARIH2 ARL8A ARL8B ARMCX4 ARNT2 ARRB2 ASAP1 ATF2 ATL1 ATP11A ATP2B4 ATP6V1H ATXN1 AUP1 B4GALNT1 BBS7 BCAS3 BEND6 BIN1 BRAF BRD10 C1orf35 C2CD5 CACNB1 CADM1 CADM2 CALCRL CAMK2B CAMK2D CAMK2G CAMSAP1 CAMSAP2 CAPN7 CAPRIN2 CASK CAST CCDC125 CCDC136 CCDC14 CCDC181 CCDC191 CCDC34 CCDC66 CCSER2 CD46 CD47 CDC73 CDK14 CECR2 CEP164 CEP78 CEP89 CERT1 CHCHD3 CHD2 CHD3 CHI3L1 CHL1 CHN1 CHPT1 CIZ1 CLASP2 CLIP1 CLIP2 CNTRL COL11A1 COP1 CPLANE1 CRTC1 CSDE1 CTNND2 CTTN CYRIB DCLK1 DCLK2 DCTN1 DIP2B DLG1 DLG3 DLGAP1 DLGAP4 DMXL2 DNAI4 DNM1 DNM3 DNMT3A DOCK4 DOCK9 DRC4 DST DTNB DYNC1I2 ECPAS EDIL3 EHBP1 EIF4E3 EIF4G1 EIF4G3 EML4 ENTR1 EPB41 EPB41L1 EPB41L2 EPN1 EPS15 ERC1 ERCC1 ERO1A ESYT2 ETV1 ETV5 EVI5 EWSR1 FAM135A FAM13A FAM168A FAM185A FBXW8 FCHSD2 FEZ2 FGFR1 FKBP15 FLOT1 FNBP1 FNBP1L FNDC3B FNIP2 FOXJ3 FRMD4A FYRD1 GABBR1 GALK2 GAPVD1 GAS7 GIGYF2 GIT2 GLCCI1 GNAS GOLGA2 GOLGA4 GPHN GRB10 GRIA2 GTPBP4 GUSB HDAC8 HEATR1 HERC4 HIVEP2 HLCS HM13 HOOK3 IL1RAP INPP4A INPP5K INVS ITPRID2 ITSN2 JAKMIP2 JMJD1C JTB KAT6B KAT7 KCNMA1 KDM2B KDM3B KHDRBS3 KIAA0753 KIF1B KIF21A KIF2A KLC1 KLHL24 LARP4 LCOR LIN54 LMO7 LRBA LRCH2 LRRFIP1 LRRFIP2 LSM14B LTO1 MACF1 MACROH2A1 MADD MAGI1 MAGI2 MAN2B1 MAP2 MAP3K4 MAP4 MAP4K4 MAPK14 MAPK8 MAPK8IP1 MAPK9 MARK3 MBP MEAF6 MEF2A MEF2C METTL8 MFF MFN1 MICAL1 MINK1 MIPEP MKLN1 MKNK1 MON2 MPDZ MPHOSPH9 MPZL1 MRTFB MTA3 MTSS1 MTSS2 MYG1 MYH10 MYO18A MYO9A MYO9B NAA50 NAP1L1 NAV2 NCAM1 NCOR2 NEK1 NF1 NFASC NID1 NOC4L NOL10 NPTN NRCAM NSMF NTM NTRK3 NUBP1 OCIAD1 OFD1 OGDH OPHN1 OSBPL6 OSBPL8 OXR1 PAAF1 PACC1 PAN3 PCNX1 PDE4D PDE4DIP PDE8A PDE9A PHACTR1 PHF14 PHF20L1 PHF21A PHF3 PIBF1 PICALM PIKFYVE PILRB PKD2 PKM PKN2 PKP4 PLA2G6 PLEC PLEKHA1 PLEKHA5 PLEKHM1 POU2F1 PPFIA1 PPFIBP1 PPIP5K2 PPP1R12A PPP2R3C PPP2R5C PRIMPOL PRKACB PRPF18 PRUNE1 PRUNE2 PSAP PSD3 PSRC1 PTBP3 PTK2 PTPRA PTPRD PUF60 PUM2 PXDN QKI R3HDM1 R3HDM2 RAB11FIP3 RAB6A RABEPK RAC1 RALGPS1 RAPGEF4 RAPH1 RBBP8 RBM25 RBM6 RERE RIF1 RIMS2 RIPK1 RNF138 RNF180 RNF38 RNF44 RNPEP RPS10-NUDT3 RRAGB RUFY2 RYK SCAPER SCP2 SCRIB SDAD1 SEC24A SEC31A SEC61A1 SENP6 SETD5 SFT2D2 SGCE SGIP1 SH3GLB2 SH3KBP1 SH3PXD2A SHISA5 SHTN1 SIK3 SIPA1L2 SLAIN1 SLAIN2 SLC12A2 SLC12A6 SLC44A3 SLC8A1 SLMAP SMAP1 SMARCE1 SMG7 SMPD4 SNAP25 SNRPA1 SNX14 SNX2 SORBS1 SPAG16 SPAG9 SPAST SPATA6 SPECC1 SPI1 SPIDR SPIRE1 SPOCK1 SRPK2 SRRM1 SSBP4 SSH2 SSR1 STX16 STXBP4 STYX SUN1 SYNE2 TAF12 TAF1D TAF6 TANC2 TARBP1 TARS2 TCF12 TENT2 TERF1 THAP12 THBS2 TIAM1 TIMM50 TLK2 TMCC1 TMEM135 TMX2 TNPO1 TNS1 TNS3 TOP6BL TPD52 TPM1 TPM3 TRAF3 TRAPPC9 TRIM14 TRIM24 TRIM9 TRIO TRO TTC19 TTC28 TTLL5 TUT4 TXNDC16 U2AF1 UACA UBAP2L UBE3A UBR1 UBR3 UBTF UBXN2B UGGT2 UIMC1 UNC80 USP37 UTRN VAV2 VEZT VPS37A WASF3 WDPCP WDR7 YY1 ZDHHC20 ZEB1 ZEB2 ZHX3 ZMAT2 ZMIZ1 ZMIZ2 ZMYM2 ZMYM4 ZMYM5 ZMYND8 ZNF160 ZNF207
Column: 41467_2022_28253_MOESM5_ESM.xlsx-MXE_rMATS-GeneID
Caption: Supplementary Data 3

Paper: PMC8803922 (part 1 of 2)
